Paper: PMC9331571
Gene lists read by software from the paper's tables and supplementary files (Rummagene). Names were converted to human gene symbols, whatever the organism studied; row order is not kept.

Column: 13045_2022_1318_MOESM2_ESM.xlsx-Table_S1-Unnamed_7
Caption: In this study, we performed WES (n = 1**2**)  Additional file 2: Supplementary tables S1 to S7
Genes (56): ABCB4, AKR1C4, AOC2, AP3D1, ARMC12, ASPM, CACNA1H, CCDC157, CDCP2, CEP135, CLCN2, DCAF6, DNAH12, DOCK8, DRP2, FAM227A, FBN2, FLNA, FRY, FUCA2, FZD10, GPRIN1, H3C4, HAL, IDH3G, IGSF10, JUNB, KIAA1217, KLC3, LTK, MAMDC4, MAP7, MAST2, MAST3, MPP1, MYO10, MYOCD, MYOM3, NBAS, NCAPG, PAX7, PCSK4, PRAG1, PRR5L, RAB9B, RETSAT, SEMA4D, SERAC1, SLC17A8, SLC3A1, SOWAHD, STPG2, TAF1C, TM4SF5, TMCO6, TMEM236

Column: 13045_2022_1318_MOESM2_ESM.xlsx-Table_S5-Table_S5_The_frequency_of_germline_variants_in_NBAS_and_12_known_HLH_genes
Caption: In this study, we performed WES (n = 1**2**)  Additional file 2: Supplementary tables S1 to S7
Genes (13): AP3B1, CD27, ITK, LYST, MAGT1, NBAS, PRF1, RAB27A, SH2D1A, STX11, STXBP2, UNC13D, XIAP

Column: 13045_2022_1318_MOESM2_ESM.xlsx-Table_S6-Unnamed_7
Caption: In this study, we performed WES (n = 1**2**)  Additional file 2: Supplementary tables S1 to S7
Genes (9): AP3B1, CD27, ITK, LYST, NBAS, PRF1, SH2D1A, UNC13D, XIAP

Column: 13045_2022_1318_MOESM2_ESM.xlsx-Table_S7-Unnamed_3
Caption: In this study, we performed WES (n = 1**2**)  Additional file 2: Supplementary tables S1 to S7
Genes (6): ITK, NBAS, PRF1, SH2D1A, UNC13D, XIAP
